Source: Rummagene, which extracts columns of genes from supplementary tables. Genes are given as human symbols even where the study used another organism, and not in the table's order.

Genes (22): FGF3, FGF7, FGF21, FGF19, FGF22, FGF2, FGF10, FGF17, FGF9, FGF18, FGF11, FGF8, FGF1, FGF4, FGF12, FGF6, FGF23, FGF14, FGF13, FGF5, FGF16, FGF20
Column: ol-28-01-14450.nxml-Table_II-ID; ol-28-01-14450.nxml-Table_II-Symbol

Paper: PMC11130607
